Source: Rummagene, which extracts columns of genes from supplementary tables. Genes are given as human symbols even where the study used another organism, and not in the table's order.

Genes (655): FSIP2, ZNF521, DNAH17, CASK, DOCK5, DSPP, EPOR, BRD4, ABCC1, CHD5, LTBP1, DNM2, THBS2, KDM6A, AFF3, ZNF384, PLA1A, NR3C1, CAPN9, EDNRA, MTTP, PRPS1, ATP2C2, SENP6, CD79A, GOPC, ALK, SMYD3, TSC1, ROS1, RPGRIP1, HELLS, PMS2, BIRC7, RP1L1, SMARCB1, RPL10, FAT4, SLC4A10, KLHDC4, ELN, DDC, GRM5, PROKR1, FAT2, FLT4, NOTCH1, CARD11, BTK, STK11, FGFR2, ING1, P4HA2, VRTN, BLZF1, HCN2, CACNA1B, CEP57L1, TTLL11, TMTC2, WT1, PIK3R1, DENND5A, RUNX1T1, TTN, LNP1, ANKS1A, SLC20A1, NAALADL2, FOXB2, ITPA, SPTB, BLTP3B, CHD6, JAKMIP1, PPP1R9A, PTPRM, SS18, KCNV1, CDKN1B, HOXA3, STAG2, MAP2K4, ATF7IP, CTCF, IL33R, NOTCH2, LRP2, DST, BCL2, FAT3, TSLP, PCM1, USP9X, GOLGA4, CACNA1E, HDAC4, BCORL1, TRPC7, NRAS, RYR1, UBR4, RIT1, BSN, STT3B, FBXW7, ERBB2, OR5B12, CELSR1, PTEN, CTAGE9, SEMA5B, PSTPIP1, EVI5L, NT5C, CEP170B, FAM151A, EP300, CCND3, ADAM29, CIC, FBRSL1, DNAH3, LAMB2, LEFTY1, LY75-CD302, ATM, KAT6B, SLX4IP, GNAS, SYNE1, TRAF3, ADGRL3, MUC16, MBTPS2, LRRC15, KDM5A, ELF4, TENM2, ETV6, PDE1A, CTNNB1, RGS19, GALNT18, UBA2, MDM2, LEF1, ATRX, DICER1, TMEM132D, CDC42BPB, ANKEF1, CSMD3, SYN3, CLDN22, CHST9, SLCO1B1, TMTC1, STIL, KDR, DNAH9, MN1, MGA, ZEB2, FMN1, ANKRD36, FOXP1, APC, ADARB1, KIAA1958, ID3, HPRT1, MYO7B, DAPK1, H1-5, FGFR3, MKI67, PER3, PDE4B, TP53, GRIK1, PHF6, SEC24D, ETV1, CSMD1, RBP3, KCNH3, GPBP1, ARID5B, FUBP1, CHD2, CTNNA3, SLC7A3, ERN2, ABCB5, BACE2, GPR45, ABL2, KDM6B, KRAS, EPHA10, SMC4, MTCL3, SOCS1, MYC, FARS2, DDX5, SUZ12, FBN2, TNKS, SATL1, WNK2, COL4A2, TET2, EPHA6, SLC29A4, FLT1, RELN, IGF1R, VCAN, BCL9, MLH1, MMP13, TMPO, MUC4, USH2A, COL1A1, CACNA1H, NT5C1A, ASTN1, GAB3, KIF2B, ARID1A, ACSL3, KMT2C, BTLA, NTRK3, GRIN2A, DNHD1, SPTBN5, FREM1, PCK1, HDAC5, HOXC11, IL1RAPL1, ZRSR2, APC2, GPR137C, TRPM3, INSRR, GNB1, AOX1, DPYD, WRAP73, LEKR1, UBE2D3, ST6GAL2, MAGI1, MEGF9, KCNMA1, SH2B3, BCR, PRICKLE2, DRD5, GLB1, CYLD, NBN, PLXNA4, GPR162, USP7, PLEKHO2, KMT2D, MYO16, ANPEP, TP63, PTPRG, ANO5, NSD1, PTPRN2, DMD, SEC16B, MPDZ, RECQL4, MAPT, MYB, SF3B1, CYP2B6, ALS2CL, KDM5B, ZFHX4, CSMD2, SLC25A23, PDZD2, OBSCN, AHNAK2, RNASE3, IDH2, U2AF1, TBC1D9, PHETA2, SLAIN2, SETBP1, NFKBIA, IL7R, EZH2, ERCC2, TASOR2, FRG2C, DOP1A, PABPC3, UPP2, MTR, KDM4E, HYDIN, SOX6, DGKQ, RET, OPLAH, KMT2A, SEMA6A, ASXL2, ERICH3, LRRD1, ROBO2, PKHD1, PPEF2, NEK6, PCDH8, HEATR4, SPRR3, SPRED1, SHROOM3, SIRT1, CDH18, RAB27A, ATXN1, LCK, TET3, IGSF9B, NFIB, GET3, PRKCB, TYK2, SETD2, JAK1, RPL5, IL2RB, ERCC5, USP35, FLT3, EPHA7, ARHGEF37, MSH2, TOX, GRIA1, NTRK1, AFAP1, EED, ADGRB3, SPRY4, RIMS1, TRAF7, CDK4, KIT, WDR17, GATA2, PTPN11, DNAJB6, PDE4DIP, CSF1R, LRP6, DCK, GATA3, MLLT6, HLA-DRA, SLCO4C1, SPEF2, CHM, ZNF804B, CRLF2, RUNX1, PAG1, FRK, BIRC3, DENND2A, MXRA5, NRXN1, ABCG2, ADAMTS1, VHL, HRAS, ADD3, TAL1, WRN, GRM7, FBLN7, ACKR3, RYR2, CDK5RAP2, CD96, ERG, BCL11B, MYH7B, PCDH15, ZC3H18, GART, MCAM, NUP107, AKAP9, KNDC1, IKZF3, KIF1B, DCLRE1C, GRXCR1, LAMC3, KCNT2, BCL6, JAK2, MYO3B, FAM13C, MECOM, PTCH1, F13A1, MPL, GPHN, PAX5, PLCH1, POU2AF1, TDO2, FLNC, H3-3A, CDH9, FUS, JAK3, POLR1G, JMJD1C, PLCXD3, DGKH, NIPBL, GREB1L, MTOR, PCLO, COL18A1, RAF1, ERC1, ERBB4, PSG1, CNTN4, FAT1, RIMBP2, BRCA2, FRAS1, CDKN2A, TERT, BICRA, MSH6, ADGRL2, CHD1L, PDGFRA, MTRR, CDC42BPG, GSE1, HMCN1, ASTN2, IDH1, MYO6, FGFR1, CNTNAP5, NUP214, ANK3, HS3ST4, EGFR, LAMA1, GRIK3, HDAC7, NCKAP5, PTK2B, FANCB, CCDC157, EBP, MET, PCSK2, TMEM132A, DNMT3B, DNMT1, UGGT1, TBL1XR1, DRD2, DHFR, ATXN3, NFKB1, CDH1, ADGRL1, CREBBP, ADCY8, RRN3, CFAP47, ZFP36L2, DLG5, ITPR3, COL12A1, SMO, FCRL3, C3, SLC1A6, KDM4C, DYRK1A, FLNA, AGAP3, SHROOM2, PRPS2, KDM5C, HLF, HOXC13, ZMIZ1, AFF1, CDKN2B, SOX5, NT5C2, ADCY2, NPM1, PPP1R26, SPRY3, DDX3X, PKHD1L1, CIROZ, ABL1, DNAH5, BRCA1, KIF26A, TSC2, ABCB1, NCBP2, CGREF1, UHRF1, IKZF1, PPFIA2, BCOR, CHD1, SOX4, ACADM, TCF3, DCHS1, IKZF2, FARSA, LMO2, MLLT3, PRKCZ, KIF1A, NUP210L, SLITRK3, SVIL, TOP2A, COL7A1, FANCA, GPC5, XAB2, MTA2, RFC2, CCDC180, ASXL1, ABCA13, GREB1, PRSS22, BRIP1, TET1, UPF3A, CCNB3, CDH13, DNMT3A, COL6A2, BPTF, CRISPLD1, CDH11, SMARCA2, CSNK1A1L, PRORP, PDGFRB, CBLB, JMY, ASXL3, GATA1, CNOT6L, IDH3G, ARHGEF28, GTF3C1, CHD3, STAG1, N4BP2, COL5A2, ATOH1, KMT2B, LRP1B, CBL, RBM20, LAMA5, NAV3, MS4A2, CILP2, ECT2L, MAP2, HIP1R, DAAM2, RTN1, RB1, JPH2, SLC11A2, EBF1, MSI2, PIM1, PCDHA8, TRIOBP, KSR2, NF2, VPS13B, DOCK9, ME1, H2AC11, SLC22A6, PIK3CA, BTG1, XDH, NR3C2, PHGR1, EPHA8, FAM186A, FPGS, TPR, ASPSCR1, SMARCA4, ABCC2, BMPR2, HOXB1, BTBD9, GRM2, MED12, RAG2, NF1, TRRAP, CDK16, SPAG17, BRAF, SCN5A, CCNA2, MUC6, PTPN2, CHD4, XBP1, MUC5B, GRID2, NSD2, CIITA, ZSCAN30, PARP4, MECP2
Column: Table_1.XLSX-Supplementary_Table_1-Supplementary_Table_1_Panel_genes_used_in_acute_leukemia_patients
Caption: a 101-bp read length at Berry Genomics, Beijing. Panel sequencing of hematological malignancy-related genes (**Supplementary Table 1**)  Click here for additional data file

Genes (217): CD101, DSPP, PTEN, FANCE, ERBB4, RAD51C, KMT2D, KSR2, EZH2, NF1, SPAG17, CDH1, RINT1, DDR2, CEBPA, ZAN, SF3A1, TET2, SRSF2, PHF12, LCORL, EP300, CDH23, CBFB, DGKQ, RB1, FANCB, ATRX, GATA2, BRCA1, ABRAXAS2, KMT2E, NSD1, PKHD1L1, NPM1, CDKN1B, CUX1, RIMS1, EED, TGM2, FOXP1, PRPF40B, CSF2, DNMT1, DDX18, ERG, NOTCH1, COL12A1, ARHGAP26, CMYA5, PRDX2, FLT1, MYOM2, STK17B, ANKRD18A, SI, CSMD1, SOCS1, HIPK2, OCA2, KRAS, BSN, ABCD1, RNF213, TP53, FANCM, MAP2, ACTR5, LRP1B, NTRK3, CEMIP, MMD2, THRAP3, SF3B1, NR5A1, U2AF1, PCDHA13, MN1, RAD50, EGFR, CD74, BRAF, ABCB7, SMC1A, DNAH9, TMEM131, MPL, KDR, LAMC3, MECOM, KIF2B, FLG, MTAP, RAD21, MED12, INVS, DNMT3B, KDM5A, PTCH1, CDKN2B, DDX11, BRINP3, VCAN, CACNA1E, NUP98, GATA1, PTPRT, XIRP1, NRDC, PRUNE2, FANCI, IDH1, CBLC, KMT2C, SHC1, STAG2, TINF2, CBLB, ARHGEF12, PHACTR1, FBXW7, ASXL1, NLRP1, HYDIN, EPHA10, ATXN7L1, BRCA2, PALB2, SMC3, MYC, MTA2, RORC, FANCF, CHGA, RUNX1T1, DNMT3A, USP9X, MTMR8, PHF6, PTPN11, AKAP13, MUC16, WAC, NHP2, CDKN2A, TCF4, FANCC, LILRA3, FANCG, MUC4, TECTA, PKP3, AFDN, ZRSR2, PDGFRA, FANCA, ABCA12, ETV6, FANCL, MET, TERT, DAXX, IDH2, ZEB2, NRAS, U2AF2, IKZF1, DNAH17, DDX4, WT1, HNRNPK, CRISPLD1, GNAS, SPI1, KIT, MAP2K5, CBL, GALNT18, TYK2, KDM6A, RUNX1, EZH1, IRF1, FANCD2, CSMD3, SRPK2, FLT3, CACNA1B, JAK2, SPEG, NAV3, KDM2B, MCRIP2, DIS3, CTNNA1, BCOR, HRAS, SF1, CREBBP, ANK2, PAX5, ABL1, ITGAX, BRIP1, PCDHB10, BCORL1, FGFR1, CYFIP1, PER3, MUC2, NOP10, ABCG2, SH2B3, RYR1, TRPM3, KMT2A, ELF1
Column: Table_1.XLSX-Supplementary_Table_1-Unnamed_1
Caption: a 101-bp read length at Berry Genomics, Beijing. Panel sequencing of hematological malignancy-related genes (**Supplementary Table 1**)  Click here for additional data file

Genes (195): IRF1, FANCL, FANCG, PHF14, PHF12, CEBPA, PRPF40B, NF1, TINF2, ANKRD11, ATRX, AEBP2, RINT1, FBXW7, SMC3, FANCB, SF3A1, GATA1, NLRP1, U2AF1, CDKN2A, ERG, PALB2, LILRA3, FLT3, SFPQ, MARK2, STK17B, CSF2, GATA2, CBL, NCOR1, TERT, ASXL1, TDG, NRDC, HRAS, RUNX1, ELF1, BRAF, FANCE, CDH1, IKZF1, FANCA, KMT2A, CDH3, STAG1, SPI1, BCORL1, IDH1, CDKN2B, PDGFRB, GNAS, STAG2, CDH13, UBA2, NOP10, EZH2, NRAS, ROBO2, ABL1, NSD1, EGFR, FANCI, KRAS, KDM2B, TCF4, BRCA1, PLEKHG5, SRPK2, KDM6A, TGM2, ABCA12, UPF3A, ATXN7L1, MET, WT1, OCA2, LAMB4, CSF3R, KIT, ACTR5, SPARC, BRIP1, SH2B3, JAK2, PHLPP1, SF1, FANCF, MYC, UMODL1, MLLT11, ZNF354C, SRSF6, U2AF1L4, DNMT3A, FANCC, INVS, CALR, MECOM, ABRAXAS2, SMC1A, TET2, ZAN, PTEN, DHX9, CSF1R, SALL4, EIF5B, NUP98, SBDS, BCOR, NHP2, U2AF2, NPM1, RAD21, ZRSR2, SF3B1, CSNK1A1, KMT2C, PTPRD, DDX18, TP53, STAT3, PHF6, MAP2K5, CDKN1B, DAXX, MN1, CBLB, LILRA2, JAK3, CTNNA1, CHGA, CUX1, ROBO1, EP300, RB1, GPR179, KMT2E, SETBP1, LUC7L2, TIMM50, SUZ12, EZH1, PTPN11, RPS14, RABEP1, RAD50, ETNK1, JARID2, PRDX2, DNMT1, ARHGAP26, IDH2, ETV6, KMT2D, MMD2, MPL, FANCM, SAP130, ABCB7, BRCC3, NOTCH1, CTCF, DPF2, CD101, HEPACAM2, RAD51C, RORC, SRSF2, DCLRE1C, ACOX1, GCAT, HIPK2, PDGFRA, EED, LCORL, SOS1, PRUNE2, CREBBP, ITIH3, SON, FANCD2, ZEB2, BRCA2, ATM, PRPF8, PKP3, STAT5B, KDM5A, DICER1, RUNX1T1, DDX4, HCFC1
Column: Table_1.XLSX-Supplementary_Table_1-Unnamed_2
Caption: a 101-bp read length at Berry Genomics, Beijing. Panel sequencing of hematological malignancy-related genes (**Supplementary Table 1**)  Click here for additional data file

Genes (102): RAG2, PTEN, DNAH5, MKI67, SEL1L2, AGMO, MYC, BCL6, ADAMTSL3, TGDS, FLT3, RB1, TENT5C, SPATA31D1, ABCG8, EFNB2, FAT3, DSCAML1, TRAF3, RPL5, PRKD2, LTB, ANK3, RASA2, PCDHA13, ROBO2, ICAM1, KRAS, F8, PLD1, COASY, DHX32, FBXL2, IRF4, BIRC3, CD79A, NRAS, BIRC2, MAF, FGFR3, MECOM, NECAB3, CDK4, ACTG1, BRAF, EGR1, PIK3CA, ADAM18, MAFB, NFKBIA, SF3B1, PEG3, MPEG1, ABCA13, ANK2, ARID2, AKAP11, PDE4DIP, SCN7A, BMP2K, ZFHX4, NF1, SEC31A, ROBO1, PRDM1, NSD2, PCLO, CCND1, LRRIQ1, IRF1, PCSK9, OR6S1, SNX7, MYD88, MYO10, RYR2, SI, ASXL2, ASAP2, CDKN2C, KDM6A, ZNF607, ADAMTS20, CYLD, SP3, DIS3, ANKRD30A, FUT9, FSIP2, XIRP1, ATM, TP53, LGMN, EPB41L5, PTPRG, NFKB1, ALMS1, USP29, EIF4G2, SP140, SETD2, CARMIL1
Column: Table_1.XLSX-Supplementary_Table_1-Unnamed_3
Caption: a 101-bp read length at Berry Genomics, Beijing. Panel sequencing of hematological malignancy-related genes (**Supplementary Table 1**)  Click here for additional data file

Genes (41): ABL1, SLC22A1, U2AF1, FANCD2, FCRL3, ETNK1, PDGFRA, SF3B1, MYB, PDGFB, SETBP1, RARA, PIK3R1, DNAH9, CSF3R, MTOR, LRP2, HOXA9, H1-4, ANPEP, AXL, FOXO3, IKZF1, NUP98, GATA2, SHC1, PPM1D, RHOA, PHLPP1, BCORL1, ABCG2, PIK3CA, JAK2, CBL, BCOR, GNAS, SMO, AKAP13, MSI2, NPM1, ETV6
Column: Table_1.XLSX-Supplementary_Table_1-Unnamed_4
Caption: a 101-bp read length at Berry Genomics, Beijing. Panel sequencing of hematological malignancy-related genes (**Supplementary Table 1**)  Click here for additional data file

Genes (176): TRAF3, GNA13, BTG1, NFKB2, MYH7, PLCG1, CD58, NCOR1, MYO19, DNM3, LAMA1, CD300C, COL19A1, BRAF, ADAMTS12, PIM1, CASP8AP2, CCND1, PTPRF, DIAPH2, WNT7B, CHD3, STAT3, LRP1B, PCDH15, KCNH8, KIAA1614, KDM4C, STAT5B, FGFRL1, ANAPC2, ARHGAP32, CREBBP, NRAS, SRRM5, SMYD1, MUC2, FYN, MEF2B, RHOA, KLF2, PPIG, ACTN2, TRAF5, CMYA5, PHACTR1, HMCN1, SLC13A5, HEPH, CD28, HERC2, TTN, COL12A1, IL2RG, INTS8, TCF12, ZNF598, FBN1, IDH2, YLPM1, WWOX, JAK3, MTMR8, EZH2, MAPK1, CDKN1A, TP53, TP63, ADGRB1, STXBP3, DDX11, TSKU, FAT3, FLG, RUNX1, TMEM51, TNFRSF19, BRCA1, H1-2, ARID1A, PTPN2, TRIM2, CCR8, CELA1, B2M, SRRM2, PCLO, KMT2C, DGKB, CACNA2D1, DNAH7, CCM2L, FAS, RUNX1T1, PRDM1, SCN9A, ZZEF1, ARFGEF1, WDR17, FOXO1, CD79B, JAK1, STK11IP, ATR, DLGAP3, TYW2, NOTCH1, TNFRSF14, FBLN2, PCDHGA9, CD79A, DPY19L2, BORCS8, CDKN2A, CIMIP2B, NOP2, SH2B3, RPL17, KRAS, FBXW10, CIITA, MUC16, DNMT3A, SLC16A14, TENT5C, BRD9, PCDHGA11, NOTCH2, NUTM2G, BCL2, ZEB1, SMARCA4, DENND2A, PTPN11, SDK2, RASAL2, PRKG1, CHEK2, ALDH3A2, NF1, PRSS1, FEZF1, UNC79, CBL, IRF4, CHSY3, FBN3, ENAM, CIDEC, PCSK5, DMKN, MYL2, PPM1D, TET2, DDX3X, SPTB, DCHS1, S1PR1, ATM, SEC14L5, UNC80, HLA-DQA1, NTRK3, SLC22A16, KIF2B, SLITRK5, ADAM28, KMT2D, CARD11, CTCF, TNFAIP3, ANKRD17, ANKRD11, DIS3, KIF1C, MYD88
Column: Table_1.XLSX-Supplementary_Table_1-Unnamed_5
Caption: a 101-bp read length at Berry Genomics, Beijing. Panel sequencing of hematological malignancy-related genes (**Supplementary Table 1**)  Click here for additional data file

Paper: PMC7686545
